Paper: PMC6683424
Gene lists read by software from the paper's tables and supplementary files (Rummagene). Names were converted to human gene symbols, whatever the organism studied; row order is not kept.

Column: 12866_2019_1556_MOESM6_ESM.doc-2-Gene
Caption: of the indoor feeding farm (DF) was fed with general compound feed (Additional file **6**)  Table S3. Composition of the basal diets in the traditional feeding farm. Table S4. Composition of the basal diets the semi free-grazing farm. Table S5. Primer sequences (5′to 3′) used for the quantitative polymerase chain reaction. (DOC 59 kb)
Genes (9): FABP4 UCP3 FAS FOXO1 SCD LIPE SOCS3 PNPLA2 CAST
